Paper: PMC11246421
Gene lists read by software from the paper's tables and supplementary files (Rummagene). Names were converted to human gene symbols, whatever the organism studied; row order is not kept.

Column: 41467_2024_50265_MOESM1_ESM.pdf-1-Site_1; 41467_2024_50265_MOESM1_ESM.pdf-1-Site_2
Genes (6): C2, C3, C4A, C5, C6, C7
